Paper: PMC10061979
Gene lists read by software from the paper's tables and supplementary files (Rummagene). Names were converted to human gene symbols, whatever the organism studied; row order is not kept.

Column: 12974_2023_2718_MOESM6_ESM.docx-0-Gene
Caption: were amplified by PCR using the template cDNA and DNA oligonucleotide primers (Additional file **6**)  Additional file 6: Table S1. Additional information on cDNA, oligonucleotide primers, and vectors used for recombinant expression of septin proteins in HEK293 cells. cDNA, complementary deoxyribonucleic acid; HEK293, human embryonic kidney 293
Genes (5): SEPTIN11, SEPTIN7, SEPTIN3, SEPTIN6, SEPTIN5
